Paper: PMC2592359
Gene lists read by software from the paper's tables and supplementary files (Rummagene). Names were converted to human gene symbols, whatever the organism studied; row order is not kept.

Column: pbio.0060301.st002.xls-Human_gene_IDs-Unnamed_2
Caption: using antibody arrays designed to detect 120 proteins selected for roles in intercellular signaling (**Table S2**)  Complete Catalog of Entrez Gene IDs for All Proteins Corresponding to Antibodies on the Arrays(61 KB XLS)  Click here for additional data file
Genes (119): ADIPOQ, AGRP, ANG, ANGPT2, AREG, AXL, BDNF, BMP4, BMP6, BTC, CCL1, CCL11, CCL13, CCL15, CCL16, CCL17, CCL18, CCL19, CCL2, CCL20, CCL22, CCL23, CCL24, CCL25, CCL26, CCL27, CCL28, CCL3, CCL4, CCL5, CCL7, CCL8, CNTF, CSF1, CSF2, CSF3, CX3CL1, CXCL1, CXCL11, CXCL12, CXCL13, CXCL2, CXCL5, CXCL6, CXCL8, CXCL9, EGF, EGFR, FAS, FGF2, FGF4, FGF6, FGF7, FGF9, FLT3LG, GDNF, HGF, ICAM1, ICAM3, IFNG, IGF1, IGF1R, IGFBP1, IGFBP2, IGFBP3, IGFBP4, IGFBP6, IL10, IL11, IL12A, IL12B, IL13, IL15, IL16, IL17A, IL1A, IL1B, IL1R1, IL1RN, IL2, IL2RA, IL3, IL33R, IL4, IL5, IL6, IL6R, IL6ST, IL7, KITLG, LEP, LTA, MIF, MST1, NGF, NTF3, NTF4, OSM, PDGFB, PIGF, PLAU, TGFB1, TGFB3, THPO, TIMP1, TIMP2, TNF, TNFRSF10C, TNFRSF10D, TNFRSF11B, TNFRSF18, TNFRSF1A, TNFRSF1B, TNFSF14, TNFSF18, TYRO3, VEGFA, VEGFD, XCL1

Column: pbio.0060301.sd018.doc-2-PROTEIN
Caption: proteins; and reliable, as determined by comparing triplicate samples analyzed separately to pooled samples (**Text S2**)  Computational Processing, Analysis, and Validation of Antibody ArraysDigitization and quantification of antibody arrays; numerical and statistical methods; linearity; accuracy; and reliability.(289 KB DOC)  Click here for additional data file
Genes (60): BDNF, BTC, CCL1, CCL13, CCL17, CCL19, CCL2, CCL20, CCL25, CCL27, CCL3, CCL5, CCL7, CCL8, CNTF, CSF3, CXCL11, CXCL13, CXCL5, CXCL9, EGF, FGF4, FGF7, FGF9, GDNF, HGF, ICAM1, ICAM3, IFNG, IGFBP1, IGFBP3, IGFBP4, IGFBP6, IL10, IL11, IL13, IL15, IL17A, IL2, IL3, IL4, IL5, IL6, IL7, KITLG, LTA, MIF, NTF3, NTF4, PIGF, TGFB1, TIMP1, TNF, TNFRSF10C, TNFRSF10D, TNFRSF18, TNFSF14, TYRO3, VEGFA, VEGFD
